Paper: PMC9300714
Source: Rummagene, which extracts columns of genes from supplementary tables. Genes are given as human symbols even where the study used another organism, and not in the table's order.

Column: 41540_2022_Article_232.nxml--Mouse
Caption: 2020; Table 4 and Supplementary Table 2 provide the associated F* measures. Finally, Tables **5**  All zero-sequence-similar cilia-related GO term predictions from BioGRID mouse to human with NAF 8% or greater: NAF is the network alignment frequency at which the Mouse protein was aligned to the Human proteinMKS1NPHP1AHI1SHANK3IQCB1NPHP4APPFAM92ADYNC1H1HTTNPHP3EPS8
Genes (12): AHI1, APP, CIBAR1, DYNC1H1, EPS8, HTT, IQCB1, MKS1, NPHP1, NPHP3, NPHP4, SHANK3
